Paper: PMC5799712
Source: Rummagene, which extracts columns of genes from supplementary tables. Genes are given as human symbols even where the study used another organism, and not in the table's order.

Column: onc2017325x8.docx-0-Gene_name
Caption: Click here for additional data file
Genes (51): COIL TBC1D2B ZNF827 ZNF689 ZNF608 ITPKB PDZRN4 HMX3 DLX1 ZMYND8 PRDM10 FGF7 ZEB2 DACT2 FIGN TNFAIP3 RTP4 PDE7B LMCD1 SH3RF2 CSF1 SLITRK3 ADAT2 H2BC14 LRRTM2 PPARGC1A ALKBH2 ONECUT1 CARD10 LIN28B RAB33A FRMD7 HIVEP2 KCTD15 SEMA4C TRIM47 WBP1L PARP8 AMER2 PCDH18 SEMA6D PTCH1 PDGFB GJD2 ZIC1 ZHX2 NFATC2 LIAT1 TRABD2B SH2D7 TFAP4

Column: onc2017325x8.docx-1-Gene_name
Caption: Click here for additional data file
Genes (48): GTF2B PPP1R13B CSRNP2 TOB1 DNMT3B TESK2 GADD45A HEXIM1 IER5 RGS2 VASN ERRFI1 NCEH1 JUND CHCHD7 PCDH10 CNNM4 PMAIP1 BAIAP2 BCORL1 TSC22D2 SOCS1 PLAGL1 AHR TIPARP SELPLG KLHL15 MSH4 ATF7IP2 SESN3 ZNF878 TUFT1 KITLG PLK2 BAG3 MKNK2 MYLIP MXD1 FLACC1 ZSWIM6 NFKBIZ SLFN5 SERTAD1 LFNG VAMP1 ATF3 PIM2 SESN2
